Gene lists read by software from the paper's tables and supplementary files (Rummagene). Names were converted to human gene symbols, whatever the organism studied; row order is not kept.

Genes (6): C2, C3, C4A, C5, C6, C7
Column: fimmu-12-746986.nxml--Subject

Paper: PMC8577586
